Source: Rummagene, which extracts columns of genes from supplementary tables. Genes are given as human symbols even where the study used another organism, and not in the table's order.

Genes (24): ACTA2, AGT, CAMK2A, CCR7, COL3A1, COMP, CR1, CXCL8, CXCR5, CYP2J2, F2, FN1, GNAQ, HTR2C, ITGA8, KCNMA1, KCNMB1, MAPK10, MMP9, MYLK, PDGFD, PF4, THBS1, TNC
Column: fvets-11-1399776.nxml-Table_2-Differentially_expressed_genes

Paper: PMC11168117
